Paper: PMC10853790
Gene lists read by software from the paper's tables and supplementary files (Rummagene). Names were converted to human gene symbols, whatever the organism studied; row order is not kept.

Column: gkad1164.nxml-Table_3-Gene_name
Genes (10): ZIK1 ZNF135 ZNF154 ZNF382 ZNF418 ZNF471 ZNF529 ZNF577 ZNF667 ZNF677
